Gene lists read by software from the paper's tables and supplementary files (Rummagene). Names were converted to human gene symbols, whatever the organism studied; row order is not kept.

Genes (30): HTR2A, HLA-A, CACNG2, CES1, RGS4, COMT, OPRM1, CYP2C9, RPTOR, CRHR1, NEFM, AKT1, CYP1A2, FCHSD1, EPHX1, HTR2C, CYP3A4, GRIK4, DDIT4, HTR1A, SLC6A4, CYP2C19, GRIK2, DRD3, UGT2B15, ABCB1, CYP2D6, CYP2B6, ADGRL3, BDNF
Column: pgpm-11-035.nxml--Gene_symbol
Caption: List of genes and polymorphisms analyzedABCB1AKT1BDNFCACNG2CES1COMTCRHR1CYP1A2CYP2B6CYP2C19CYP2C9CYP2D6CYP3A4DDIT4DRD3EPHX1FCHSD1GRIK2GRIK4HLA-AHTR1AHTR2AHTR2CLPHN3NEFMOPRM1RGS4RPTORSLC6A4UGT2B15

Paper: PMC5860421
